Source: Rummagene, which extracts columns of genes from supplementary tables. Genes are given as human symbols even where the study used another organism, and not in the table's order.

Genes (144): ACAD11, AHRR, AP3D1, ARCN1, ARR3, ARSA, ASIC2, AURKAIP1, BAD, BCAS3, BLK, BRAF, CAPN2, CCDC47, CCL4, CCL7, CCR2, CD38, CD40, CDC42SE1, CEMIP, CHD7, CLTRN, CNOT8, COX19, CREBZF, CRISPLD2, CXCR4, DHX58, DMAP1, EIF6, ELOB, ENHO, FOXH1, FOXP3, FUZ, GHRL, GLIS2, GNPAT, GOLGA7B, GPR15LG, HAVCR2, HMGCLL1, IKBKG, IL12B, INCA1, INHBC, INPP5D, IRF2, ITGA6, ITGB1BP1, KARS1, KCNK5, KCNS3, LACTB2, LBR, LRP1, LTC4S, LY86, MACROH2A1, MAP2K7, MAPK3, MAX, MBD2, MBP, MT-CYB, NCK1, NEU1, NEURL1, NEURL4, NGFR, NLK, NSMAF, ODF2, OR2L8, OR4N5, ORAI2, PAWR, PCDH1, PEBP1, PKM, PLA2G1B, PLP1, PPP2R3A, PRAMEF11, PRAMEF4, PRDM12, PRELP, PRNP, PSMB9, PSMC6, PSMD3, PTAFR, PTH, PWWP3A, RARRES2, RASA1, RBM38, RNF128, RNF207, ROM1, RPL21, RPL30, RPS21, RPS3, S100A14, SAFB, SEMA5B, SFTPA2, SIX3, SLAMF1, SLC12A8, SLC23A1, SLC2A4, SLC9A1, SLC9A4, SMAD7, SMARCC1, SOS1, SPR, SYT4, TAC1, TBC1D5, TBX1, TBX20, TBXA2R, TBXT, TFAP2A, TGFBR1, TIMP2, TNFRSF10B, TNFRSF1B, TP63, TSC1, TSPAN14, TYR, UBE2G2, UBE3A, UGT2B7, VCP, VIM, XPR1, YWHAZ, ZNF335
Column: bt-30-1-98-supple2.xlsx-GO_BP-Unnamed_770

Genes (143): ABCB11, ACKR3, ACVR1, ADAM17, ARSB, ATAD1, BCORL1, BMP7, CAMP, CAPN3, CCL5, CCL8, CCND3, CD34, CD40LG, CDC42, CEP41, CHD1L, CLEC12B, CNOT11, COPS3, CUBN, CUL4B, CXCL10, DERL1, DERL2, DHFR, FHOD3, FZD5, GHRL, HYAL3, INSL3, IRF1, IRF2BP2, IRF3, ITPR3, JUP, KCNJ2, KEL, KLF4, KPNA7, LCAT, LMX1A, LRRC49, LTF, LXN, MAEL, MAPK11, MASTL, MB, MC4R, MDM2, MEGF10, MRTFB, MT-ND4, NCF1, NCK2, NCOA1, NDN, NFATC2, NHLH1, NOTCH2NLA, NR2F2, NRROS, OMG, OR11G2, OR2AK2, PAEP, PAX2, PBLD, PCDHGC3, PERP, PKP1, PLA2G5, PLSCR5, PLXDC1, PLXNA1, POGLUT1, PPP1CB, PPP1R11, PRAMEF6, PRKACA, PRKG2, PROS1, PSMD1, PSMD4, PTAFR, PTGIS, PTPA, RASA1, RB1, RGN, RNF112, RNF216, RORB, RPL22, RPL23, RPL27A, RPS23, RPS5, RPS6KB1, SCIMP, SIGLEC16, SKI, SLA2, SLC24A3, SLC6A1, SLC9A7, SMAD9, SMPD1, SMPD3, SNX17, SOS2, SQLE, SSTR4, TAC1, TACR1, TBX5, TCF21, TCTN1, TEX14, TGFBR2, TNF, TNFRSF10A, TNFRSF4, TNIP2, TP53, TRPV4, TTPA, TYRO3, UBE2V2, UBP1, UCN, UGT1A8, UGT2B15, UTP11, VAPB, VEGFB, VPS4B, WNT2, WNT3A, WWOX, ZNF71
Column: bt-30-1-98-supple2.xlsx-GO_BP-Unnamed_771

Genes (142): ACOD1, ACSS1, ACTN2, ACVR1, ARL3, ATP5IF1, ATP6V0D1, BABAM2, BAG6, BCL2, BEX4, BYSL, C5AR1, CAPN1, CASTOR1, CCL11, CCL8, CCNE1, CCNK, CD36, CD44, CDH1, CLOCK, CLTRN, CNOT12, COX4I2, CUL4A, DDX39B, DNAJC6, DOC2B, DUSP22, ENOSF1, ETV3L, FAR1, FERRY3, GDPD2, HES5, IL15, INPP5K, INS, INSM1, IRF3, IRF4, JAK2, KCNIP4, KCNJ8, KDM6A, KIF5B, LAMTOR1, LDHA, LMOD3, LRP8, LTF, LYN, MAEL, MAN2B1, MAOB, MAPK1, MAPKAPK3, MAVS, MCC, MCPH1, MECP2, MTNR1B, MYDGF, MYOM2, NCMAP, NFKB1, NHLH2, NTN4, OPA1, OR11H7, OR2L3, OVOL2, PAFAH1B1, PAX4, PCDH7, PDE5A, PIM3, PLA2G1B, PLCB2, PLSCR3, PLXNA2, PPP2R5A, PRKACB, PSMB10, PSMD2, PTEN, PTGS2, RAB3D, RB1, RBM17, RC3H2, RERE, RHOC, RP1, RPL23, RPL23A, RPL28, RPS10, RPS19, RPS24, RTN4, SATB1, SBDS, SFRP1, SFTPA1, SKIL, SLC27A1, SMOC2, SNAI2, SNCA, SOCS3, SOX2, SRD5A1, STAB2, STAM, SYT15, TAC3, TAF9, TBXA2R, TCF4, TCF7L2, TEK, TGFB1, TGFBR1, TMEM258, TOP2A, TP53BP2, TRIM23, UBASH3B, UBE2D3, UBE3A, UBXN1, UCP3, UGT1A9, UGT2B17, USP9Y, WNT3, WWOX, XKR9, ZFP36L1
Column: bt-30-1-98-supple2.xlsx-GO_BP-Unnamed_772

Genes (141): AGTRAP, ALKBH7, AMIGO1, ATXN7, BABAM2, BDKRB1, BLOC1S3, BMAL1, BMP2, BOK, BTBD7, CACNG7, CALM2, CCL11, CCL13, CCR2, CDC14B, CDC42SE2, CHMP7, CHRNA10, CLDN12, CNTLN, CPTP, CRACR2A, CRIPTO, CTNNBIP1, CUL3, CXCL14, CXCR4, DDO, DDRGK1, DLL4, DUSP26, DYNLL1, DYSF, ELMO1, EPX, FBXL20, FGF18, GALR2, GFRA4, GFRAL, GSTK1, IL17A, INSM1, INSR, IPO4, IRF5, ISG15, JPH2, JUP, KBTBD8, KCNJ10, KIF16B, KIF20B, KISS1, LDHB, LOX, LRP6, LRRC26, MANBA, MAPK3, MAPK9, MAPT, MC4R, MDFI, MEFV, MOGS, MRTFA, MRTO4, MYO5A, MYOZ1, MYOZ2, NEDD4, NFKB2, NKX2-2, NR1D1, NR1H2, NRARP, OPHN1, OR11H4, OR2M2, OTULIN, PARD3, PAX6, PCDH8, PHIP, PLA2G3, PLAU, PLCG1, PPARA, PPP2R5B, PRDX2, PSMD5, PTGS2, RAB11B, RBP4, REG1A, RNF20, RNF8, RP2, RPL24, RPL29, RPS14, RPS25, S1PR5, SCGB1A1, SERPINF1, SLC11A1, SLC39A13, SLC4A10, SLC6A2, SLIT2, SOD1, SPIRE2, SRD5A2, STAB2, STRA6, SUMO1, SYT16, TAF10, TAF4B, TCF3, TFAP4, TGFBR2, TH, THOC6, TOP2B, TP53INP1, TP73, TRABD2B, TSPO, TYROBP, UBE2L3, ULBP3, USP17L2, USP45, VASP, WNT5A, ZBTB7B, ZFP36L2
Column: bt-30-1-98-supple2.xlsx-GO_BP-Unnamed_773

Genes (140): ADAM21, ADAMTS9, AKR1D1, AMTN, ARF6, ARRB1, ATAD3B, AXIN1, BCL2, BIRC6, CACNA1I, CCL13, CCL14, CDON, CLDN10, CLOCK, COXFA4, CRISPLD2, CUL2, CUL3, CUL5, DBR1, DSCC1, EBF4, GCM2, GPRASP3, HES5, IKBKE, IL18, INKA1, INSR, IQGAP1, IRF6, IRF7, ITGA6, JPH3, KCNA1, KCNJ11, KCNN4, KNL1, LDHC, LOXL2, LRTM1, LTBP2, LYN, MAD2L1BP, MAGI2, MAOB, MAP3K1, MAPK10, MAPK7, MAVS, MDM2, MECP2, METTL3, MOSMO, MRPL43, MYLK3, MYOCD, NCOR1, NEK4, NELFE, NKX3-1, NLRX1, NME2, NR1H2, NR2F1, NUP133, OR2T33, OR5AU1, ORAI1, PAFAH1B2, PARG, PCDH9, PGLYRP4, PINK1, PLAUR, PLEK, PLXNB1, PNPLA2, PNRC2, POU4F2, PPFIA2, PPP2R5C, PRAMEF7, PROX1, PSMD3, PTK2, RAB8B, RET, RNF103, ROCK2, RPGR, RPL26, RPL31, RPS15, RPS26, RRAS, SALL4, SAMD5, SEMA3B, SEMA5A, SFRP2, SLC12A5, SLC6A3, SLPI, SMDT1, SMO, SMPD4, SNX6, SOAT2, SOS1, SOX9, SPDL1, SUMO1, TAL2, TARBP2, TCF7L2, TEK, TH, THOC5, TIE1, TMBIM6, TNMD, TP53, TPR, TXNDC12, UCHL1, UGT1A1, UNG, UROS, USP47, USP50, VAV2, VPS37B, WNT6, WRAP73, YBX3, ZNF335, ZNF835
Column: bt-30-1-98-supple2.xlsx-GO_BP-Unnamed_774

Genes (143): ACP4, ACTL6A, ADAM20, ADGRB1, AR, ARG1, ARHGEF2, ATAD3B, ATOH1, BACH1, BAP1, CACNA1H, CAD, CAMK1D, CARD14, CARTPT, CCL15, CCL19, CD40, CEP135, CHID1, CLDN8, COPS3, CTR9, CUL1, DDX47, DMRTC2, DNAAF5, EIF4ENIF1, EPPIN, FCHSD2, FOXK2, FOXP3, GFRAL, GRAMD1B, HECW2, IFT122, IFT88, INPP5K, INSRR, IRF7, ISL1, KCNA1, KCNK3, KIF5B, LAG3, LAMTOR4, LDLR, LOXL2, LPAR2, LRFN4, LYN, MAP3K3, MAPK8, MAS1, MAVS, ME1, MEF2C, MICALL2, MLIP, MORF4L2, MPV17L2, NDFIP1, NEDD4, NKX6-1, NOS3, NR2F2, NSMAF, OPN1SW, OR2M7, OR4M2, OR56A5, OTX2, PAF1, PAFAH1B3, PAQR8, PCNA, PDGFC, PF4, PIM3, PLA2G6, PLCG1, PLEKHA8, PLK1, PLXNB3, PPARD, PPFIA1, PPP2R5D, PRAMEF25, PSMC1, RDX, REG1A, RGS2, RPL27, RPL32, RPS19, RPS27, RREB1, RTN4R, SAR1A, SCARB1, SCGB1A1, SFRP1, SFRP4, SH2D2A, SLC6A4, SLC7A3, SNAI1, SOCS2, SOX11, SOX9, SPINK14, STK3, SUOX, TARBP2, TBC1D10C, TBP, TENM2, TERF1, TERT, THRA, TNF, TNFAIP1, TP73, TRAF2, TRPC7, TSPOAP1, TTYH1, TYROBP, UCN, ULBP3, VARS1, VAV1, VDR, VTCN1, VWC2L, WDR35, WNT7A, ZBTB7B, ZEB1, ZFAT, ZMIZ1, ZWILCH
Column: bt-30-1-98-supple2.xlsx-GO_BP-Unnamed_775

Genes (146): ADAM18, ADGRG6, ADIPOQ, ALKAL1, AMIGO1, AR, ARG2, ARRB1, ATAD1, ATP13A1, BNIP1, BTNL8, CACNA1G, CALCOCO1, CALM3, CBR4, CCL16, CCL20, CD177, CD47, CLDN6, CNOT12, CRLS1, CTR9, DUOX2, ESPL1, FOXJ2, GNPAT, GOPC, GPR55, ILF2, IRAK1, IRAK4, ISL1, ITGA1, KBTBD8, KCNA2, KCNAB2, KCNB1, KCNMA1, KIR2DL4, KSR1, LAIR1, LDB2, LEP, LPL, LRRC18, LRRC7, M6PR, MAD2L1, MAGT1, MAP2K1, MAP3K4, MAPK9, MAPKAP1, MAX, MEF2C, METRN, MIB1, MRS2, NEFM, NME2, NOTCH2, NR1H2, OR2G6, OR4F6, OR5T1, P2RX7, PENK, PFDN5, PIWIL2, PLCG2, PLSCR1, PMP22, POLR3D, PPARA, PPL, PPP2R5E, PRAMEF1, PRDM16, PREPL, PRKACA, PSEN1, PSMC2, PSMD4, PSMF1, PTPN1, RAB8A, RARA, REG1A, RET, RHOBTB1, RILP, RIMBP3, RIT2, RPE65, RPL30, RPL34, RPS23, RPS27A, RPTOR, RSRC1, RUVBL1, RYK, SAMD5, SAXO6, SCX, SFRP2, SHANK1, SLC24A1, SLC52A2, SLC6A8, SOCS5, SP1, SRC, ST8SIA4, STARD13, STK4, STX19, SURF1, TBX2, TCF12, TCL1A, TCP1, TERF2, TFAP2B, TFF1, TIMP2, TNFAIP3, TOP1, TPD52L1, TPGS1, TRAF6, TSN, TTC21B, UBASH3B, UBE2V2, UVRAG, VCAM1, VDAC1, VEGFA, VGF, VWC2L, WDFY1, WDPCP, WNT7B
Column: bt-30-1-98-supple2.xlsx-GO_BP-Unnamed_776

Genes (141): ACTN4, ALG8, ALKAL1, ARL6IP4, ATAD5, ATP6V1F, ATP7A, AURKB, BIRC7, BRAF, BTG1, CAMK1, CCIN, CCL17, CCL22, CD27, CD4, CD40LG, CD70, CEP192, CEP57, CHD8, CHMP6, CLDN2, CNOT6, COL20A1, CREB3L1, CROT, DNAJA3, DTNBP1, EXOSC3, EZR, GUCA1C, HAUS4, HSD17B12, ILF3, IPO5, IRAK2, IRX3, ISL1, ITGA1, ITGA2, KAT2B, KCNA3, KCNAB2, KCNN4, KIR2DS1, LAIR2, LAMB2, LEPR, LPL, LRP1, MAP2K2, MAP3K15, MAP3K5, MAPK13, MAPKAPK5, MB, MBP, MET, NEFH, NEFL, NLGN2, NODAL, NPLOC4, NPRL3, NUP85, OR4F15, PAFAH1B1, PFKL, PLA2G2C, PLD1, PLPP5, PLXNB1, PNP, PPARG, PPM1F, PPP6R3, PRAM1, PRAMEF2, PRDM14, PRKCH, PSMC3, PSMD10, PSMD7, PTK6, PTK7, PTPN2, RARB, REPS1, RET, RLN2, RNF6, RNFT1, RPL27A, RPL35A, RPL38, RPS27, RPS28, RPUSD4, RTN4, RYR2, SCARB2, SFRP4, SLC22A16, SLC24A3, SLC6A9, SMAD1, SMAD2, SMAD3, SNAP91, SNCA, SNCB, SPARC, SRSF6, STK10, SYCP3, TBX5, TCP11, TF, TFPI, TFRC, TIGAR, TIMP4, TMUB1, TOP2A, TP53, TP63, TPR, TRH, TRIM39, TRIM63, TSNAX, UBQLN4, VANGL2, VCP, VEGFA, VEGFB, WARS1, WNT3A, WNT8A
Column: bt-30-1-98-supple2.xlsx-GO_BP-Unnamed_777

Genes (141): ABITRAM, AKAP4, AMIGO1, ARF1, ARHGAP1, ATOX1, ATP5IF1, BCL2L1, BDKRB1, BHLHE41, BMP4, BTK, CABS1, CARTPT, CBL, CC2D2A, CCL18, CCT3, CD19, CDC14B, CDK5R1, CELF4, CERCAM, CHCHD2, CLDN1, CNOT6, CRNKL1, CXCL6, CXCL9, DAGLA, FIS1, FMNL3, FXR2, GORAB, GRHL3, HNF1B, IFT56, ILK, IRS1, ITCH, ITGA2, ITGA2B, ITGA4, JPH2, KCNH6, KCNK17, KCNT1, KDM2B, KDM4A, KDR, KIDINS220, KIR2DS3, LAMA2, LAMP1, LHB, LRP1, LRP2, MAGOH, MAP2K3, MAP3K15, MC4R, MED1, MELTF, MESP1, MUL1, MYLK2, NDEL1, NEFL, NKX2-1, NLRX1, NOS1, NPPA, NSD2, OR10AC1, OR7G2, PAM, PDGFC, PELI1, PGF, PHB1, PLA2G12B, PLA2G3, PLD2, PMAIP1, POGLUT2, PPARG, PPM1F, PPP1R10, PPP1R15B, PRRX1, PSMC4, PSMD5, PSMD8, PTCH1, PTPN1, PTPN4, RAB11FIP3, RAB8A, RARG, RHOA, ROBO1, RPL28, RPL37, RPS27A, RPS29, S100A7, SAV1, SFRP5, SHANK3, SLC6A11, SMAD2, SMAD3, SNCA, SOX17, SP100, SPIRE1, SRC, SSTR4, ST18, STX7, STYX, TAGLN2, TBC1D19, TBX18, TBXAS1, TEAD3, TFAP2B, TGFA, TGFB1, TNIP3, TPM1, TPP2, TRPV1, TSPYL2, TTK, VDAC1, VEGFC, VPS35, WDR35, WNT8B, XPR1
Column: bt-30-1-98-supple2.xlsx-GO_BP-Unnamed_778

Genes (146): ACTL6A, ADGRB1, AR, ARFGEF3, ATP1A1, ATP6V0A1, ATP6V1A, AVPR1B, BLM, BNIP2, C21orf91, CALCA, CALM1, CAMK2A, CAMK2N2, CCL19, CD74, CDT1, CENPU, CHMP4C, CITED1, CLDN9, CXCL11, DCAF1, DGAT2, EDEM2, EGFL7, ELOVL6, ENC1, EZR, GDF6, HAUS2, HIRA, HMGN3, ING1, ITGA3, ITGA5, KCNA4, KEL, KIR2DS4, KITLG, KNTC1, LASP1, LBP, LDB1, LGR5, LHCGR, LNX1, LONP2, LRFN3, LRP2, LRP4, LXN, MAK, MAP2K1, MAP2K5, MCM7, MECP2, MED1, MEN1, MFF, MIA3, MICALL1, MINK1, MITF, MRNIP, MTA3, NEK3, NKD2, NKX3-2, NOTCH1, NPSR1, NR4A3, NRAS, NUP107, ODAM, OR2A25, OR7G3, PAPPA, PEA15, PML, PRAM1, PRKDC, PSMC5, PTEN, PTK7, PTPN2, PTPN6, RABGAP1L, RB1, RFX2, RHOG, RNH1, ROBO2, RPL29, RPL37A, RPS28, RRBP1, RS1, RTN4, SCX, SEMA6A, SERPINB3, SERPINE2, SFTPB, SGPL1, SKOR2, SLA2, SLC12A5, SLC22A16, SLC39A10, SLC7A1, SMAD3, SMAD4, SNCAIP, SOCS5, SPTLC2, SRC, SRD5A1, STK3, SULT1A3, SYT13, TACSTD2, TDG, TERT, TESK1, TFR2, TGFB1, TGFB1I1, TLR2, TPO, TPR, TRPA1, TRPM4, TSG101, TTN, USP2, VAPB, VIM, WARS1, WNT1, WNT10B, WNT7A, XBP1, ZBTB7A, ZBTB7B
Column: bt-30-1-98-supple2.xlsx-GO_BP-Unnamed_779

Genes (141): ADGRB2, ALG12, ALX4, AREG, ARHGAP1, ARHGAP25, ARHGEF28, ARID4A, ARRB2, ASPN, ATP1A2, ATP6V0E1, ATP7A, ATXN3, ATXN7, BBIP1, BCL6, BMP5, BNIP3, BRCA1, BST2, C5, CAD, CAV1, CCKBR, CCL20, CCNJL, CCP110, CD58, CDC40, CDCA8, CENPK, CHFR, CLIP1, CRADD, CREB3L1, CXCL5, DCLK3, EIF2S2, EIF6, ELFN1, GAL, HECW2, HERC5, HGS, HHIP, HVCN1, HYCC1, ING2, ISL1, ITGA4, ITGAM, KIF5B, KIR2DS5, LCK, LEF1, LIPC, LRP5, MAP1A, MAP2K2, MAP2K6, MAPK1, MBD3L2B, MDK, MED25, MEF2C, MET, MID1, MSH3, MUL1, NEO1, NHERF1, NKD2, NOTCH3, NR2F2, NTRK1, OR13J1, OR7A10, PAK1, PARN, PDP1, PFN4, PGR, PIAS1, PIK3R2, PLSCR1, PMEPA1, PPP1R14A, PRDM9, PSMC6, PSMD7, PSMD9, PTCH1, PTK6, PTN, PTPN6, PTPN7, PTPRN, PUM1, ROCK1, RPL31, RPL38, RUVBL1, RXRA, SART1, SART3, SCN5A, SELENON, SHISA6, SLC38A1, SLC7A2, SMAD4, SPATA2, SPSB2, SRPK1, SSH3, STIM2, SYT3, TBC1D2, TDO2, TFRC, TGFB1, TGFB2, TLR4, TMEM59, TRAF2, TRAF6, TUBA4A, USP26, VIM, VIP, VLDLR, VPS37B, WNT1, WNT11, WNT4, WNT5A, WNT7B, XCL2, YBX3, ZC3H12A
Column: bt-30-1-98-supple2.xlsx-GO_BP-Unnamed_780

Genes (141): ACHE, ACSM3, AJAP1, ALPK1, ANGPTL4, ARPC5L, ARRB2, ATP1A3, ATXN2, BAG5, BCOR, BTC, BTG1, C1QTNF12, CAMK2B, CAV3, CCL21, CCNA1, CCNA2, CCNK, CD74, CDC42, CDH26, CEACAM1, CLDN18, COL23A1, CYSTM1, DLGAP5, DNAJA3, DPP10, DRC1, DUSP22, ELOVL6, FTMT, GAB2, GCM2, GDF6, GRAMD1A, GSDMD, GZF1, HDAC9, HMBOX1, IER5, INHBA, ITGA1, ITGA5, ITGAV, ITGB8, ITSN2, JCAD, KCNA5, KCNE1, KCTD10, KDM5A, KIR3DL1, KISS1, KMO, LCN1, LCP2, LIPE, LRPAP1, LRRC7, LTA, MAP1B, MAP2K3, MAP2K7, MCEE, MCOLN1, MDM2, MGMT, MIB1, MIF, MST1, MTA1, NCAPG, NDNF, NEUROD1, NKX1-1, NLGN3, NOTCH4, NR2E1, NUP214, OGT, OLR1, PAX5, PHB1, PIDD1, PIN1, PMAIP1, PNLIP, POP5, PPP2CA, PRDX2, PROK2, PSMD1, PSMD10, PSMD8, PSMG2, PTEN, PTPN11, PTPN9, RAB8A, RHBDF1, RHOJ, RIMS2, RORB, RPL32, RPL39, RPTOR, RUVBL1, SCN1A, SH3BP5, SLC6A4, SLC8A1, SMAD6, SOD1, SREBF1, SRPK2, STON2, TGFB1, TGFB1I1, TGFB3, TMEM79, TNKS, TRAF3, TRPV1, TSC1, TTN, TUBB2A, UBE2B, UGGT2, ULK4, UNK, UQCC3, VIP, WNT10B, WNT2, WNT8B, WNT9A, XCL1, XCL2
Column: bt-30-1-98-supple2.xlsx-GO_BP-Unnamed_781

Genes (142): ABHD1, ALDH5A1, ALKBH1, AP3B1, ARNT, ATP6V1B1, ATXN3, BAD, BAG3, BARX1, BFAR, BTC, C1QA, CAV1, CBFA2T2, CBLL1, CCL1, CCL22, CCNA1, CCNB1, CD74, CHMP6, CHRNA10, CKAP5, CSRNP1, CTSA, CX3CL1, CXCL10, DDX41, EIF2AK2, ELAPOR1, ESAM, FADS1, FKRP, FRMPD3, GFM1, GREM2, GRPEL1, HAP1, HCN3, HVCN1, ITGA5, ITGA9, ITGB1, JUN, KCNA6, KCNK5, KIR3DL2, KIT, LASP1, LCN2, LEF1, LEP, LHFPL4, LIN28A, LTA, MAP2, MAP2K5, ME1, MGST1, MIA2, MLLT3, MSTO1, MSX1, MTDH, MUC21, NCAPG2, NEUROD2, NFE2L2, NGLY1, NIPA2, NLGN2, NPAS1, NSDHL, OR10K2, OR13C2, ORM1, ORMDL1, PAK2, PCDH12, PCGF1, PDXP, PELI1, PKD2, PLPP1, PML, PPP2R3C, PSMD2, PSMD6, PSMD9, PTGIS, PTK6, PTPN11, RAB1B, RBBP7, RNF207, RNF6, ROBO1, ROCK2, RP1, RPL34, RPL41, RPRD1B, SCN9A, SCO1, SEMA3E, SET, SETD1A, SHROOM3, SLAMF7, SLC11A1, SLC12A6, SMAD7, SOD2, SPOP, SREBF2, SRGAP2C, SSH1, SYK, TEC, TGFB2, TGFB3, TGFBR1, TGFBR2, TGM2, TH, TLR9, TNFSF13, TRAF6, TRIM21, TSC2, TSPOAP1, TUBG1, TWIST1, ULBP2, VSNL1, WNT1, WNT10B, WNT2B, WNT3, WNT5A, WNT9B
Column: bt-30-1-98-supple2.xlsx-GO_BP-Unnamed_782

Genes (146): ABCB11, AFDN, AGRN, ALDH5A1, ARNT, ATP12A, ATP7A, ATXN2, BAG2, BNIP3L, BPIFA1, BRAF, CABP1, CACHD1, CACNA1H, CASK, CASP8, CAT, CAV1, CBS, CCL11, CCL2, CCL23, CCNB1, CDK11A, CDK5RAP3, CEMIP, CYSTM1, DCUN1D1, EPPIN, F2RL3, FA2H, FADS3, FZD3, GDPD2, GHDC, GPR55, HAMP, IER3, INS, ITGAL, ITGAV, ITGB2, JUNB, KCNE2, KIR3DS1, KMT2B, KNG1, LBP, LDLR, LGALS3, LRRC26, LRRFIP1, LTBP3, MAGEA1, MAGEA3, MAP2K1, MAP2K6, MAP3K7, MAP3K9, MAP6, MAPKAPK5, MCPH1, MEF2C, MGST1, MGST2, MKKS, MSX2, NDUFS7, NEUROG1, NOG, NPAS2, NSMCE3, NUP85, OR10K1, OR1L6, ORM2, ORMDL3, OXSR1, PAK3, PBX1, PHEX, PHIP, PHLDA2, PKHD1, PLPP3, PPT1, PRAMEF22, PRKCA, PRKCD, PSMD10, PSMD11, PSMD3, PTGIS, PTN, PTPN1, RAB11FIP3, RAE1, RBBP8, RFWD3, RIPOR2, ROBO1, ROBO2, RPE65, RPL35A, RPL36A, SCARF2, SCN10A, SEMA4C, SEMA5B, SETMAR, SFI1, SHH, SLC13A1, SPOUT1, SRR, SS18L2, STAR, SYK, TAOK1, TGFB1, TGFB3, TGFBR1, TGFBR2, TGFBR3, TH, TIGAR, TLR7, TM7SF2, TMEM163, TNF, TNFSF4, TRIP11, TSG101, ULBP1, UNC79, VTN, WDR35, WNT5A, WNT6, WT1, XBP1, ZFP36, ZNF106, ZNF71, ZP4
Column: bt-30-1-98-supple2.xlsx-GO_BP-Unnamed_783

Genes (145): ACOX1, AIMP1, ARAF, ARHGAP4, ASAH1, ATP1A4, ATP6V1B2, ATP6V1F, ATP6V1G1, AURKB, BANF1, BCL10, BICD1, C5, CALM1, CAMK2D, CAPG, CASS4, CAV2, CAV3, CCDC40, CCL24, CCL3, CCNB1, CD1D, CD276, CEP55, CHMP1B, CUBN, CUL7, CXCL12, CYCS, DEGS1, EIPR1, ELMOD1, EPB41L5, FA2H, FBXO31, FRMPD3, GPR84, HACD4, HDAC4, HDAC9, HERC2, HHIP, HIRA, HSD17B8, INSIG1, ITGAM, ITGB2, JAGN1, JUND, KCNA7, KCNT1, KIT, KLHL22, KRAS, LACRT, LEP, LGALS9, LTB, LTF, MAGEA3, MAP1A, MAP2K7, MAP3K10, MAP3K7, MAPK8IP1, MAPT, MICB, MME, MT3, NF1, NIN, NPAT, ODAD1, OR56A5, OR5C1, OR6Y1, OVOL2, P2RX1, PALM, PCID2, PDCD1, PIGG, PIGO, PLAUR, PRAMEF15, PRKRIP1, PRKX, PRLR, PSMD10, PSMD11, PTGS2, PTK7, PTPN12, PTPN2, PTPRC, RAB15, RAB8A, RBL1, RGS9, RNF125, RNF130, ROBO2, ROBO4, ROCK1, RPL24, RPL37, RPLP0, RTCB, SCD, SCNN1A, SFPQ, SHOX2, SLC15A2, SON, SPATA2, SPTBN4, SST, STAT1, STC2, TBX1, TGFB2, TGFBR1, TGFBR2, TGFBR3, TH, THY1, TLR8, TMEM203, TMIGD3, TNFRSF4, TNFSF15, TNR, TPH1, TTC7A, USP28, USP44, WFS1, WNT10B, WNT7A, XRCC5, YWHAH, ZMIZ1
Column: bt-30-1-98-supple2.xlsx-GO_BP-Unnamed_784

Genes (142): ABCG2, ACTN2, ADGRE3, ALKBH1, ARAF, ARHGAP17, ARHGEF4, ARHGEF5, ASIP, ATP1B1, ATP6V0C, BMP7, BYSL, CAMK2G, CARS2, CAV3, CCL21, CCL25, CCL4, CCL5, CCNC, CD19, CDK1, CENPQ, CRIPTO, CWC15, DENR, DOC2B, EIF2AK2, ERRFI1, FAM111A, GNPTAB, GPAT3, HAUS8, HMHB1, IL20RB, INSR, ITGAV, ITGB1BP1, ITPKB, JADE3, JUP, KCNA10, KCNH7, KCNJ11, KLKB1, KRT1, LCK, LETM1, LGALS1, LIF, LPL, LRIG2, LRRC7, LTF, LTK, MAP3K11, MAPT, MARK3, MEN1, MIF, MUC1, NCOA4, NCOA5, NF2, NPFF, NPM1, NR1H4, OR1K1, OR5T1, OR6K3, P2RX4, PARP10, PCP4, PDLIM1, PLXNA3, POU3F2, PRDM13, PRKCD, PRKCG, PRNP, PROC, PSMD12, PSMD4, PSMF1, PTCH1, PTEN, PTGS2, PTPN3, PTPRJ, RAD21L1, RETSAT, RIMS3, RIPPLY1, ROCK1, RORA, RPL37A, RPLP1, RSPH1, RYK, SACK1G, SCNN1B, SDHAF2, SEC22B, SERPINA5, SLC34A1, SMC1A, SMURF1, SMURF2, SORL1, STAT2, STIM2, SYNDIG1, TBC1D3B, TBX1, TGFBR1, TGFBR2, TGM1, THBS1, THOC7, TIAM1, TIMELESS, TNFRSF12A, TOP2B, TP63, TPO, TTC3, TTPA, TXN, TYMS, UBASH3A, USP42, WNT5A, WNT7B, XBP1, XK, YES1, ZAP70, ZBP1, ZFP36, ZFP36L1, ZNF462
Column: bt-30-1-98-supple2.xlsx-GO_BP-Unnamed_785

Genes (143): ACHE, ADGRB3, ADGRG1, ADIPOR2, AKAP5, ALLC, ARF3, ARHGAP6, ASAP3, ATP1B2, ATP6V1C1, BDNF, BIRC6, BMAL1, BMPR1A, CA2, CAPZA1, CAT, CCL24, CCL5, CCND2, CD2, CEP192, COLEC12, CXCL9, DACT1, DCP1A, DDI1, DDIT4, DHFR, DOC2A, DPP10, EIF3E, FBH1, GAB2, GALR2, GGNBP2, GPATCH3, GSTO1, HERC2, HSD17B8, ITGAX, ITGB3, ITPR1, ITSN1, KARS1, KCNB1, KL, KLRC2, KMT2A, KMT2C, KRT16, LAMP1, LGALS3, LIMK1, LPO, LTK, MAZ, MOV10, MRPL17, MTDH, MVB12A, NETO2, NEUROG3, NFATC4, NLGN2, NRF1, NUMB, OR10J4, OR2A5, OXSR1, P2RX7, PDE3B, PHLDA2, PLCD4, PLEK, PLPPR1, PPM1B, PPP2R1A, PRDX2, PRKX, PROX1, PSMD13, PSMD5, PSMD6, PTPN13, PTPN6, PTPRS, RBM15, RBX1, RNF20, RNF208, RNF40, RP2, RPL38, RPLP2, SCGB2A1, SCNN1D, SEMA6D, SHISA7, SLC18A1, SLC25A14, SLC35E2B, SLC39A10, SLC4A10, SOX4, STAR, STAT5B, TBC1D3C, TCF7L2, TENT4B, TGFBR2, TGM2, TH, TIMELESS, TNKS2, TNNI3, TP63, TP73, TRIB3, TRIM34, TRIM37, TRIM54, TRMT112, TRPV4, TSPO, UBE2D1, UMODL1, USO1, VPS26A, WNT11, WNT4, XBP1, XCL1, XPA, XRCC2, YARS1, YBX2, YY1, ZC3H12A, ZFP36, ZNF219, ZNRF3
Column: bt-30-1-98-supple2.xlsx-GO_BP-Unnamed_786

Genes (145): ACVR2B, ADTRP, AIMP2, ARHGAP1, ASCL1, ASIC2, ATP1B3, B3GNT4, BAG5, BAK1, BANK1, BAX, BLID, BMAL1, BOK, BRINP2, C2CD2L, C3, CA9, CACNA1I, CCL7, CCNP, CDC42, CDK1, CDK5R2, CDKL3, CFHR5, CLIC3, CRACR2A, CRIPTO, CSRP3, CX3CL1, DNAJC10, DOCK10, DYNLL1, ELOVL2, FIBP, GFUS, GHDC, GTPBP1, H3-4, HCN3, HEG1, HERC2, ITGB1, ITK, JAG2, KCNC1, KLRC3, LARS1, LCN1, LEP, LGALS9, LMNA, LYN, MAP4K4, MARK4, MASTL, MBD4, MCOLN1, MKNK1, MME, MMP8, MPP2, MTA2, MXI1, NAPB, NCOA1, NETO1, NFE2L1, NHERF1, NPSR1, NR1H4, NRL, NSD1, NSUN3, NUP214, ODAD2, OR11L1, P2RY1, PCNA, PDX1, PIK3C2A, PIM3, PLCZ1, PLPP6, PPP2R2A, PRKN, PRLR, PROX1, PRSS8, PSMD10, PSMD13, PSMD7, PTGDR, PTGS2, PTPN14, PTPN6, RAB4B, RAF1, RNF130, RPL24, RPL39, RPS2, RPS7, S100A6, SCGB2A2, SCNN1G, SDK2, SEC14L1, SH3GL2, SLC18A2, SLIT1, SNAP29, STAT1, STX19, STX4, TAOK3, TEK, TGFBR3, THBD, THBS1, THPO, THRA, TLR9, TP63, TPT1, TRIM46, TULP3, TWF1, TYROBP, UBE2E1, USP17L2, USP17L24, USP48, VPS11, VWA1, WNT2B, XPO1, XRCC5, YTHDF2, YWHAB, YWHAH, ZNF16, ZNF350
Column: bt-30-1-98-supple2.xlsx-GO_BP-Unnamed_787

Genes (144): ACVR1, AKAP6, ALG10, ARF4, ARRB1, ASCL1, ASTL, ATP6V1E1, AUH, BAD, BAG4, BMP1, BMPR2, BRINP2, C6, CA2, CACHD1, CACNA1H, CALM3, CCL2, CCL8, CCND1, CCND3, CCNH, CD3E, CDC6, CHCHD10, CHPF, COLQ, CORO1B, D2HGDH, DND1, ELL3, ENTPD5, ERRFI1, FEZF2, FIGN, FOXO4, GIGYF1, GRHL2, HAMP, HAVCR2, HECW2, HES4, HNRNPDL, HSP90B1, IL36G, ILDR2, IRAK1, ITGB2, ITPKA, JAGN1, JAK2, KHSRP, KIF3B, KLF10, KLF4, KLRD1, LCP1, LDLR, LEF1, LFNG, LIF, LIPG, LRP2, LUM, MBD4, MBP, MCC, MDM2, MMP8, MPZ, MRPS14, MYB, NARS2, NBR1, NFE2L2, NOG, NOS1, NR1D2, NUMB, OR2L8, PA2G4, PAAF1, PAX2, PDE5A, PDGFRA, PKD2L1, POU3F4, PRDX2, PREX1, PRKCG, PRNP, PSAP, PSMD8, PTGER1, PTPA, PTPN11, PTPRC, PVR, RAB24, RARA, RHBDD1, RIN2, RPL41, RPS3, RRAS, RREB1, S100A9, SDC4, SELE, SELENOS, SETDB1, SLC18A3, SLC25A28, SOX9, STAT3, STXBP1, SV2A, SYCE3, TBC1D22B, TGFA, THBS3, THRA, THRB, TNFRSF12A, TRIM25, TRMO, TRPC4, TSPO, TSPYL2, UBE2D3, UBE2E2, UBR5, UNC93B1, USP17L5, VAMP8, WNT9B, YBX1, YWHAB, YWHAE, YY1, ZFP36, ZNRF1
Column: bt-30-1-98-supple2.xlsx-GO_BP-Unnamed_788

Genes (138): ACTR3B, ADAM11, ADGRB2, ADGRE3, AGRN, ANO8, ARMS2, ARRB1, ATG5, ATP6V1E2, AVP, BAG2, BAK1, BPNT2, C3AR1, CACNA1G, CACNA1S, CALM1, CALR, CAPN3, CAPZA2, CBL, CCDC88C, CCL11, CCL3, CDK5RAP3, CENPK, CYP26B1, DCLRE1C, DEPDC1, DLL4, DYNLL1, EIF4EBP3, ETAA1, FBXL20, FOXO4, FTMT, FXYD2, HAMP, HAUS2, HIRA, IL23A, ITGA6, ITGB3, ITPKB, JAK3, KCNAB2, KCNC2, KLHL21, KNG1, LARP7, LEP, LGALS1, LHCGR, LIMK1, LOX, LRP2, LRP5, LY9, MBD2, MCL1, MMP2, MMP9, MSC, MYC, NECTIN2, NEXN, NFIB, NR1H4, NRXN1, OR2AK2, PARD3, PAX6, PCIF1, PDCD2, PDE2A, PIK3CA, PLA2G3, PPP2R5B, PSME1, PTGER2, PTPN11, PTPRN, RAB8A, RARB, REL, RELN, RNASEH2B, RNF14, RNF8, ROR2, RPL36A, RPS3A, RPTOR, RTN4, RYK, RYR2, S100B, SDCBP, SELP, SERAC1, SHB, SLC19A1, SLC4A5, SLIT2, SMAD3, SNAI2, SOX10, STAT5A, STIL, STXBP2, SYT8, TEK, TGFB1, THBS4, THRB, TIAM1, TIMP1, TLK1, TLR10, TLR9, TSC1, UBA52, UBE2G2, UGT2A3, ULBP2, UQCC2, USE1, VAMP4, VCP, VPS11, WNT3A, WNT4, WT1, YWHAG, YWHAZ, ZBTB16, ZNF35
Column: bt-30-1-98-supple2.xlsx-GO_BP-Unnamed_789

Genes (140): ABLIM1, ACOT1, ACVR2B, ADAM18, ANKRD13C, ARF4, ARG1, ASAP1, ATP2A1, ATRAID, AZU1, BAD, BAZ1B, BCL11B, BDNF, BECN1, C1QTNF12, C5AR1, CA2, CACNA1C, CAPZB, CAT, CCAR2, CCL19, CCNB1IP1, CCNE1, CD36, CD46, CDC20, CHP2, CXCL12, CYRIB, DEGS1, DNAJB9, DYSF, EIF2AK4, EIF3A, ENC1, ESF1, FBXW7, FEZ2, FNIP2, GALNT14, GMFG, IRF1, ITGB4, JAK1, JUN, KCNC3, L2HGDH, LGALS3, LGALS9, LPCAT2, LRP1, LRP8, LSS, LTF, LYN, MAGEA2, MCU, MIA2, MMP12, MMP14, MMP3, MYADM, MYF6, MYO18A, MYOCD, NDRG2, NGF, NLGN3, NLRC4, NLRP2, NR3C2, NRXN2, NUP98, OR2L3, PAFAH1B2, PAIP2, PARP9, PBK, PIF1, PIGY, PIK3CG, POR, POU4F1, PPP2CA, PRMT8, PSEN1, PSMD9, PSME2, PTGER3, PTK6, PTPN3, PTPRA, PTPRC, PTPRZ1, RARG, RELA, RNF8, RPLP0, RPS4X, S100A1, SASH3, SCN1B, SDAD1, SELENOS, SEMG1, SET, SFXN1, SHC1, SLC25A1, SMAD3, SOX11, SRCIN1, STAT5B, STXBP3, SUDS3, SUPT7L, TGFA, TGFB2, THPO, TIAL1, TIMP2, TKT, TOP3B, TRAK2, TRPC1, TWIST1, UBB, UBE2L3, ULBP1, VAMP8, VPS25, VRK1, WNT16, WNT3A, XBP1, YWHAH, ZFP36
Column: bt-30-1-98-supple2.xlsx-GO_BP-Unnamed_790

Genes (141): ACOT6, ACTR6, ANGPT4, APPL2, ARFGAP1, ARG2, ARL4D, ASIC2, BAX, BCCIP, BST2, BTG2, C1QBP, CA9, CACTIN, CALM2, CCIN, CCL20, CCNF, CD4, CLSPN, CRACR2A, CSRNP1, CX3CL1, CXCL16, EIF3B, FEZ1, FNIP2, FZD1, FZD5, GPRASP3, GRHL3, H1-10, H2BC12, HDGFL3, HRNR, HS6ST1, HYAL2, IFT20, IRF2, ITCH, ITGB5, JAK2, KCNB1, KCNC4, KCNK17, KIF14, KLF4, LGALS9, LIF, LMO1, LRP4, LRRC4B, LTA4H, LYN, MAP3K19, MAPT, MDFI, MDM2, MIPEP, MMP2, MMP9, MNAT1, MNDA, MSTO1, NDNF, NGFR, NLE1, NPPA, NR4A2, NSFL1C, OR2M2, PCF11, PCSK5, PDPK1, PDXK, PICALM, PIEZO2, PIGX, PIK3R1, PIK3R3, POU4F2, PPP3CA, PRDX1, PSAP, PSPH, PTAFR, PTPN11, PTPN6, PTPRE, PTTG1IP, RB1, RBMY1B, RCN3, RELB, RELN, RGN, RNF112, RPLP1, RPS4Y1, S100A6, S100A7, SCD5, SEMG2, SFXN5, SIX1, SLC22A1, SLC25A27, SMAD4, SMO, SMURF1, SRC, SRSF1, STAT6, SUMO1, TBC1D13, TGFB1, TGFB3, TIAL1, TICRR, TIMP1, TIMP3, TLL2, TOLLIP, TRIM8, TRPC3, TULP3, TXN, TXNRD1, UBC, UBE2J1, UNC13C, USE1, USP15, VAMP4, VANGL2, VMA22, WEE1, XDH, YWHAZ, ZFHX3
Column: bt-30-1-98-supple2.xlsx-GO_BP-Unnamed_791

Genes (142): ABCD4, ARF1, ARHGEF10L, ARID4A, ARRB2, ASH2L, ATP2A2, ATP5IF1, AVPR1A, AZU1, BAK1, BRCA1, BTG2, C1QBP, CAD, CALR, CBX4, CCL21, CCNE1, CCNG1, CD200, CD5, CDC25A, CDH23, CDK13, CDK16, COPS2, CUL5, CYP4F3, DBF4B, DDIT4, DNAJB9, DPF2, DRAXIN, ECRG4, EFL1, EIF3C, ELOVL7, ESPN, FGD6, FLG2, HACD3, IRF3, ITGB6, JAK3, JPH3, KCNK16, KIF3C, KIT, KRAS, LEFTY2, LIF, LIMS1, LIPF, LMO2, LRP6, LRP8, MACROH2A1, MAPK9, MARK3, MDM4, MMP12, MMP14, MOS, MTMR6, NAB1, NCMAP, NECTIN1, NKAP, NKX2-2, NOD2, OR2T33, PAK1, PBK, PCGF2, PDCL, PDE3A, PDF, PECAM1, PIDD1, PIK3R2, PLA2G6, PLAAT2, POU4F3, PPARG, PRSS12, PSEN1, PSMA1, PSMD10, PTAFR, PTGER4, PTPN14, PTPRC, PTPRK, PYGO2, RAC1, RNF216, RP1L1, RPLP2, RPS5, RTP4, S100A10, SACK1D, SDC2, SGPL1, SH3RF1, SHH, SHISA8, SIX3, SIX6, SLAIN2, SLC22A3, SLC4A7, SLURP2, SNAI1, SNX4, SOCS5, SRRT, SRSF5, STC1, STX16, TGFB2, TIAM1, TIMP4, TLR2, TM4SF4, TMEM203, TRIM25, TRPA1, TRPC4, TSPY2, TXNRD1, TYRO3, UBA1, UBE2A, UCP2, USP3, VAMP7, VPS52, WNT10B, ZIC1, ZIC3
Column: bt-30-1-98-supple2.xlsx-GO_BP-Unnamed_792

Genes (141): ABCG2, ACVRL1, ASIP, ATP2A3, ATP6V0D1, ATP6V0E1, BBS2, BIRC6, BNIP3, BRAF, C1QA, CA2, CALM3, CAMK2A, CASP8, CCL24, CCNH, CDC25B, CDC73, CDHR1, CDK5RAP3, CDT1, CHCHD10, CLN6, CXCR4, DDX54, DDX56, DEPDC1B, DGKZ, DGLUCY, DNAAF2, DNAJC1, DNAJC3, EIF2S2, EIF3D, FZD5, GABBR2, HAMP, IFNK, IL21R, IRF4, ISLR2, ITGB7, JUN, KCND1, KDM4A, KIF5A, KLKB1, KRT1, LMX1A, LOX, LRP5, LRP8, LTC4S, MAP2K4, MDM2, MEFV, MIDN, MMP15, MPO, MRE11, MYO18A, NAB2, NECAB2, NKX2-1, NKX6-1, NOD2, NOP58, NR1H2, NR1H4, NRARP, NSFL1C, NUCKS1, NUP37, OR2M7, OSM, PCDH12, PDP1, PIN1, PPP6C, PSEN1, PSMA2, PSMD11, PTCH1, PTGER4, PTN, PTPRB, PTPRK, PTPRN, RAB2B, RAC2, RBL1, REST, RHOF, RIOK1, RNASET2, RPS2, RPS6, RTP4, S100A13, S100A14, SALL2, SDC4, SELENOK, SKI, SLC22A2, SLC4A11, SLC4A8, SLC9A4, SLURP2, SMAD6, SNX3, SRD5A3, SRSF6, STMN3, STX11, STXBP3, SYVN1, TBC1D3B, TCEAL1, TGFB3, TGFBR1, TIMP1, TMEM8B, TNF, TOPAZ1, TP53INP1, TRIAP1, TRIM5, TRIM62, TRPC5, TRPV2, TSPAN8, TYR, TYROBP, UBA7, UBE2B, USP10, VEZF1, WNT9A, XCL2
Column: bt-30-1-98-supple2.xlsx-GO_BP-Unnamed_793

Genes (134): AAAS, ABHD17A, AICDA, ARNT, ATF3, BARD1, BMP2, BPY2, CAMSAP3, CARD9, CCL25, CCNA1, CCNG2, CD34, CD38, CD44, CD6, CDC25C, CLDN5, CORO1B, CUL4B, CXCL12, DGKE, DLL4, EIF2AK4, EIF3F, EXOSC4, FAM20A, FBXW7, GBF1, GRXCR1, GSTO1, HAND1, HIKESHI, IFIH1, IRF5, ITGB8, KARS1, KCND2, KIF5B, KLHL25, KRAS, KRT6A, LAMTOR1, LAMTOR3, LMAN1, LRRN1, LTA, LUZP1, MAP3K5, MAPKAPK3, MCM10, MEFV, MMP15, MMP19, MPV17, MTA1, NKX3-2, NNAT, OR2A7, OR2G6, OTX1, PAK2, PANK2, PANK3, PCID2, PDGFD, PIP4K2B, PITX3, PLA2G6, POLE4, PPP2R1A, PRAM1, PRODH, PSMA3, PTEN, PTGFR, PTPRN2, RAB3B, RAF1, RFC1, RHOU, RND2, RNF8, ROGDI, RPL23, RPS3, RPS7, S100B, SALL1, SEMA3B, SETSIP, SFRP5, SFSWAP, SHANK1, SLC11A2, SLC22A5, SLC39A13, SLC4A5, SMAD7, SMG9, SMURF2, SPMAP2, STAR, STX10, SUCO, SULT1A3, SYK, SYTL1, TAF1D, TBC1D3C, TCIM, TGFBR1, THBS1, TLR2, TLR4, TMEM106B, TMEM38A, TMF1, TNR, TRMT6, TRPC6, TSPYL5, TYRP1, UBB, UBE2A, UGDH, USP17L2, USP7, VEGFC, VIT, XPC, ZNF205, ZNF350
Column: bt-30-1-98-supple2.xlsx-GO_BP-Unnamed_794

Genes (134): AKAP6, ANAPC1, APBB1IP, AREG, ARNT, ASIC2, ATF4, ATG5, ATP2B1, ATP6V1G1, BAX, BBS4, BECN1, BSG, C15orf62, CACNA1D, CAD, CALM2, CCL3L3, CCNB1, CCNH, CDC27, CDY1, CLRN1, CNOT9, CTSA, CUL4A, DDR1, DEFB109B, DEK, DGKD, DHX33, DLG5, DYNLL1, EDEM1, EIF2AK3, EIF3G, EPB41L5, FBXL20, FNIP1, GAL3ST4, GAREM1, GET3, GRXCR2, HAP1, HMGA2, IFNK, IRF6, JAK2, KCNMA1, KCNQ4, KIF5C, KRT16, LRP1, LRRK1, LUC7L2, MAGT1, MAP1S, MAP3K3, MAP3K7, MAPK9, MAPT, MED1, MEP1A, METRN, MLST8, MMP19, MOB2, MPO, MRPS25, MYOCD, NCKIPSD, NDRG4, NLRC5, NME1, NME8, NR2E1, NR4A3, OR10AC1, OTX2, PAGR1, PAK3, PARP14, PDE8A, PDPR, PFN4, PGM5, PIAS1, PKD2, PLA2G6, PPP3CA, PRDM1, PRKCD, PSMA4, PSMD12, PTGIR, PTN, PTPRC, PTPRM, PXN, RAB11A, RAB7A, RAP1A, RASGRF1, REL, RHOA, RHOJ, RNF20, RPS3A, RPS8, SCN1B, SLC4A10, SLIT3, SORL1, STAT3, STRADB, TGM2, THPO, TICRR, TNF, TNFAIP6, TP53, TRIM27, TRIM67, TRPM2, UBE2B, UBE3A, UCN, UNC13C, USP9X, VIL1, WDPCP, XCL1, XRCC2
Column: bt-30-1-98-supple2.xlsx-GO_BP-Unnamed_795

Genes (134): AACS, ABCC8, ACE2, ACTA1, ADAP2, AGAP6, ANKRD27, ARF4, ARF5, ARNT, ASIP, ASPH, ATG5, ATL1, ATP2B2, AVP, BAG1, BAX, BCAS3, BLOC1S5, BMP4, BTK, CACTIN, CARD9, CBL, CCDC88C, CCL2, CCL3L3, CCT6A, CD9, CDC14B, CHCHD10, CITED1, CLTRN, COPS7B, CUL3, CX3CL1, CYP4F2, DDA1, DDX39B, DDX54, DNAI4, DNAJC3, DRGX, EIF3H, EPB41L5, EZR, F2RL3, FOXP2, FZR1, GALNT12, GDPD5, GPR15LG, HAND2, HERC2, HHATL, IL21, IRF7, JUN, KCND3, KDM6A, LAMA4, LGMN, LTF, MAP3K14, MARCO, MEN1, MEP1B, MPV17, MUL1, NAPA, NCK1, NIBAN2, NME2, NR1D1, NSUN4, ONECUT2, OR2A25, OR51T1, OVOL1, PABPN1, PAK6, PAWR, PAX8, PDGFA, PKLR, POU2F2, PPARG, PPFIA2, PPM1F, PRCC, PSMA5, PSMD13, PTGES2, PTPA, PTPN1, PUM1, PYCR1, RAD1, RBMX2, RBX1, RELA, RFX3, RGN, RNLS, RPS4X, RPS9, RRN3, SAT1, SDHAF1, SERPINE2, SESTD1, SFRP2, SLC10A7, SLC30A3, SMC3, SOX2, SRCIN1, STAT5B, STX7, TBC1D10C, THBS1, TIAM1, TNF, TNP1, TP73, TTPA, TUT7, UBE2D1, UBL4A, UGDH, UGGT1, UGT8, XRCC3
Column: bt-30-1-98-supple2.xlsx-GO_BP-Unnamed_796

Paper: PMC8724844 (part 119 of 138)
